Paper: PMC10035887
Gene lists read by software from the paper's tables and supplementary files (Rummagene). Names were converted to human gene symbols, whatever the organism studied; row order is not kept.

Column: pcbi.1010966.s004.xlsx-Sheet1-GENE_ID; pcbi.1010966.s004.xlsx-Sheet1-GENE_NAME
Caption: with the fixed great ape residue. This identified 14 ligand-binding sites in 13 genes (**S3 Table**)  Genes containing ligand-binding sites conserved across the great apes and unconstrained across the rest of the primate phylogeny.There are a total of 14 sites fixed within 13 genes; the ID, name, and description of each gene containing at least one fix ligand-binding site are listed.(XLSX)  Click here for additional data file
Genes (13): COL14A1 PLAU MINPP1 RNASEL ZNF791 FCRLA ZNF451 TLR3 ZNF438 EFCAB6 PLA2R1 TRIM5 ITGA8

Column: pcbi.1010966.s003.xlsx-Sheet1-GENE_ID; pcbi.1010966.s003.xlsx-Sheet1-GENE_NAME
Caption: transcription factors (ZFAT, ZNF638, ZFHX4, ZNF451, ZNF18, PEG3) comprise the largest individual gene group (**S2 Table**)  Genes containing ligand-binding sites that differ from the residue that is conserved across the other primates but that are also fixed across human populations.There are a total of 38 sites within 25 genes that have human-specific amino acids that are also fixed across the human population; the ID, name, and description of each gene containing at least one fixed ligand-binding site are listed. The type of ligand contacting site such that it has an amino acid that is unique in humans is also provided, as well as the numbers of each site that are variable, which are shown in the corresponding order. There are three instances of a single site contacting two different ligands.(XLSX)  Click here for additional data file
Genes (25): TBCD PEG3 DAPK1 PTK7 ADGRV1 CHL1 ZNF18 NCAPG ITK ZFAT TOGARAM1 LRRC2 STAB2 ZNF638 FAT1 COL7A1 ARHGAP15 EFCAB6 FNDC3B PARP14 ZNF451 THBS4 TLR2 ZFHX4 COL6A3

Column: pcbi.1010966.s002.xlsx-Sheet1-Gene_ID
Caption: enriched functions, we see gene annotations involving signal transduction pathways and gene regulatory pathways (**S1 Table**)  73 proteins containing multiple ligand interfaces with at least two-fold enrichment of these variable sites.Gene IDs and descriptions are shown for proteins with ligand-binding sites at least two-fold enriched for amino acid variation vs non-binding sites in the same protein and with multiple variable sites.(XLSX)  Click here for additional data file
Genes (73): TCERG1 MICAL2 NAE1 CSRP3 PRKCD GLP2R GABBR2 SPTBN1 RUFY3 DTNB ACSM3 SPHK1 RSF1 MYO1C FREM1 NSD1 CNOT10 XPNPEP3 EPB41L4A ACSF3 MAB21L3 CSRP1 KIFAP3 NXT1 ANXA9 CREBBP AGPS ADCY8 LHX4 OGN EXOC2 KLHDC10 ITGB5 VPS33A WIF1 LEPR HCN1 TRHDE SHBG TMOD2 CA10 IRF6 PLEKHM3 CSTF2 KIF20A KDM7A PDK4 ADGRL4 ALPK1 KIF21B FOXP1 LRFN5 ETV5 EEF2K CNKSR2 BICC1 SCAPER SETD2 CD274 POLR1C ITSN1 TRMT10B NUP85 ING4 SYNPO2 KLHL14 LAMC3 MMP16 XPNPEP2 NNT SGIP1 PDE7A EDIL3
